Gene lists read by software from the paper's tables and supplementary files (Rummagene). Names were converted to human gene symbols, whatever the organism studied; row order is not kept.

Genes (77): ADA, ARTN, AXIN1, CCL11, CCL13, CCL19, CCL2, CCL20, CCL23, CCL25, CCL28, CCL3, CCL4, CCL7, CCL8, CD244, CD274, CD40, CD5, CD6, CD8A, CDCP1, CSF1, CST5, CX3CL1, CXCL1, CXCL10, CXCL11, CXCL5, CXCL6, CXCL8, CXCL9, DNER, FGF19, GDNF, HGF, IFNG, IL10, IL10RB, IL12B, IL13, IL17A, IL17C, IL18, IL2, IL20RA, IL22RA1, IL2RB, IL33, IL4, IL5, IL6, IL7, KITLG, LIF, LIFR, LTA, MMP10, NGF, NRTN, NTF3, OSM, S100A12, SIRT2, SLAMF1, STAMBP, SULT1A1, TGFA, TNF, TNFRSF11B, TNFRSF9, TNFSF10, TNFSF11, TNFSF12, TNFSF14, TSLP, VEGFA
Column: 41598_2026_59301_MOESM1_ESM.docx-0-Protein_abbreviation

Genes (91): ADA, ARTN, AXIN1, CASP8, CCL11, CCL13, CCL19, CCL2, CCL20, CCL23, CCL25, CCL28, CCL3, CCL4, CCL7, CCL8, CD244, CD274, CD40, CD5, CD6, CD8A, CDCP1, CSF1, CST5, CX3CL1, CXCL1, CXCL10, CXCL11, CXCL5, CXCL6, CXCL8, CXCL9, DNER, EIF4EBP1, FGF19, FGF21, FGF23, FGF5, FLT3LG, GDNF, HGF, IFNG, IL10, IL10RA, IL10RB, IL12B, IL13, IL15RA, IL17A, IL17C, IL18, IL18R1, IL1A, IL2, IL20, IL20RA, IL22RA1, IL24, IL2RB, IL33, IL4, IL5, IL6, IL7, KITLG, LIF, LIFR, LTA, MMP1, MMP10, NGF, NRTN, NTF3, OSM, PLAU, S100A12, SIRT2, SLAMF1, STAMBP, SULT1A1, TGFA, TNF, TNFRSF11B, TNFRSF9, TNFSF10, TNFSF11, TNFSF12, TNFSF14, TSLP, VEGFA
Column: 41598_2026_59301_MOESM1_ESM.docx-0-Preferred_abbreviation

Genes (16): CCL19, CCL3, CCL8, CD244, CD5, CD6, CD8A, CXCL10, CXCL11, CXCL9, IFNG, IL12B, LTA, TNFRSF9, TNFSF10, TNFSF14
Column: 41598_2026_59301_MOESM1_ESM.docx-2-Outcome

Paper: PMC13582881
